Source: Rummagene, which extracts columns of genes from supplementary tables. Genes are given as human symbols even where the study used another organism, and not in the table's order.

Genes (10): ZFHX3, ALK, GLS, CELF6, SIRPD, AFG2B, SLC28A1, MCMBP, ABCA1, VSIG10L
Column: v1.xml-Table_1-Unnamed_3

Paper: PMC5673248
